Paper: PMC4423792
Source: Rummagene, which extracts columns of genes from supplementary tables. Genes are given as human symbols even where the study used another organism, and not in the table's order.

Column: v1.xml-Table_I-TLR
Genes (10): TLR5, TLR4, TLR10, TLR3, TLR2, TLR8, TLR7, TLR9, TLR1, TLR6
